Source: Rummagene, which extracts columns of genes from supplementary tables. Genes are given as human symbols even where the study used another organism, and not in the table's order.

Genes (23): SAA4, C2, APOA4, APOC1, APOE, GPX3, APOM, CROCC, PGK1, CNTN1, APOA2, JCHAIN, QPCT, HABP2, LCAT, ANK1, CD109, FETUB, CFHR1, TTR, APOB, ALCAM, SLC25A6
Column: ijms-25-04799.nxml-Table_2-Unnamed_2

Genes (35): LIPE, APOC1, FETUB, TTR, B4GAT1, FUCA1, ALDH1A1, CHL1, QPCT, SAA4, PSMA7, KRT14, JCHAIN, CFHR1, ANK1, SERPINC1, PGK1, KRT78, LCAT, APOC4, APOA2, APOE, ALCAM, GPX3, C2, CROCC, APOB, CD109, HABP2, F9, CNTN1, CTSD, APOM, PCYOX1, APOA4
Column: ijms-25-04799.nxml-Table_2-Unnamed_3

Paper: PMC11084205
